Paper: PMC11863741
Gene lists read by software from the paper's tables and supplementary files (Rummagene). Names were converted to human gene symbols, whatever the organism studied; row order is not kept.

Column: sj-docx-7-alr-10.1177_25424823241307019.docx-0-Common_name_of_target
Genes (21): PSEN2, APH1A, NPC1L1, BCHE, GHRHR, COMT, PSENEN, ADORA1, PSEN1, PRKCB, HMGCR, NCSTN, GRIN1, APH1B, PDE4B, PRKCG, GRIN2B, BACE2, BACE1, CACNA1C, ACHE

Column: sj-docx-8-alr-10.1177_25424823241307019.docx-0-Proteins
Genes (9): AR, SLC6A2, ESR1, CYP19A1, CHRM2, NR1H3, PTPN1, SHBG, HSD11B1

Column: sj-xlsx-9-alr-10.1177_25424823241307019.xlsx-Sheet1-Unnamed_0; sj-xlsx-9-alr-10.1177_25424823241307019.xlsx-Sheet1-Unnamed_3; sj-xlsx-9-alr-10.1177_25424823241307019.xlsx-Sheet1-Unnamed_6
Genes (316): AVPR2, TRPV1, CASP1, PDE5A, SRC, METAP2, CA12, LSS, EPAS1, PARP1, CA1, EP300, PRKCB, F2R, KDR, PTPN1, BCHE, ADH1A, KCNH2, ADRA2C, CHRM2, P2RY1, ADAM17, DPP4, CHRNB4, HSD11B2, CYP2A6, PRKCG, TUBB1, PRKCE, BRD4, CTSS, TNF, ADH1B, G6PD, DBF4, HCRTR1, RPS6KA3, RAF1, DAPK3, CCNB3, ATP12A, SHH, HSD17B2, HSP90AA1, SHBG, GSTM1, PPM1B, ALOX5, NPC1L1, KCNJ3, MTNR1A, XDH, GRM1, LRRK2, ALPL, AHR, CHRM1, CTSH, ACHE, CYP2C19, CYP11B1, ICMT, PIM1, IDO1, ADRA2B, AKR1B10, PSEN2, NMUR2, NR1H3, CRHR1, SIRT2, KCNA5, GLO1, TRPA1, FABP1, POLA1, FNTB, PAOX, GLUL, CDK5, GSK3A, NR1I3, APH1B, MELK, HSD17B3, ACE, FADS1, ADH7, PTK2B, UBA2, NPY2R, BRAF, ABCC1, CYP17A1, SAE1, TTL, CCND1, NR1H2, AOC3, PDE10A, FKBP1A, ATP2A1, ABCB1, FFAR1, NOS2, ABCC9, PTGS2, CTSC, ALDH1A1, OPRM1, OPRK1, AKR1B1, F2, IGF1R, HTR2A, HRH4, CES1, PCSK7, GPR55, CTSK, AURKA, ADORA1, CHRM4, CCR5, KDM4D, EEF2K, NR3C1, CTRC, SERPINA6, PGR, CDC25B, IRAK4, QPCT, FDFT1, KDM4A, CNR2, IARS1, POLB, FGFR1, SLC6A4, NOX4, PPARD, ESRRA, MTNR1B, OPRD1, GCK, MGLL, P2RX7, PABPC1, JUN, HSD11B1, ELANE, FAAH, TBXA2R, GRM5, BCL2L1, DRD2, ESR1, SMO, GABRG2, CA4, APP, CA7, CTSV, SLC6A2, PSENEN, CYP19A1, KDM1A, RORC, HRH3, DRD3, DRD4, HSD17B1, CNR1, HMOX1, FABP3, MAOA, CHRNB2, CTSB, PTAFR, NPY5R, MAOB, SLC29A1, FLT3, GLI2, ABHD6, HIF1A, PPP1CA, ACACB, DRD1, HMGCR, CYP11B2, CTSD, CHRM3, GCGR, NQO2, PREP, NR1I2, NLRP3, CDC25C, PLCG1, HTR6, HCRTR2, GSR, CXCR3, CA5A, F3, CTSL, CDC7, PPARG, GSK3B, AURKB, SRD5A1, CD38, PRKCD, IL2, PDE7A, PRSS1, NCSTN, IKBKB, IKBKG, STAT3, GLI1, ESR2, PRKCQ, CA9, AVPR1A, MC4R, CCR1, SQLE, TYR, NAAA, SLC10A2, LIPE, CA6, PPP1CC, JAK1, JAK2, CDK4, NFE2L2, PPP2CA, PPARA, BACE1, BCL2, CDK1, AKT1, TLR9, SRD5A2, NR3C2, PER2, EGFR, PRKCA, KCNK2, IL6, PYGL, FLT4, CTSF, TRPV3, PTGS1, CES2, CCNB2, PLA2G2A, MDM2, PDGFRB, CDK6, NR1H4, CDC25A, JAK3, SREBF2, EPHX2, BRD2, RORA, MCL1, TNKS2, FABP4, ADORA3, HTR7, CXCR1, ADRA1A, TOP1, CYP51A1, ITK, ADRA2A, TSPO, CA14, KDM5C, SYK, ALDH2, SLC6A3, ACP1, CA5B, EPHX1, PDCD4, HSD17B7, MAPK14, TERT, KDM4C, PTPRF, CHUK, SIGMAR1, PDE4D, DPP7, PTPN2, TRPM8, PPP2R5A, GPBAR1, TYMS, CCNB1, CA2, TOP2A, AR, SOAT1, IMPDH2, PTGES, PRKCH
